Source: Rummagene, which extracts columns of genes from supplementary tables. Genes are given as human symbols even where the study used another organism, and not in the table's order.

Genes (83): SLC9D1, RCC1L, CMKLR2, OLFML2A, CHAF1B, RAD51C, DEAF1, COMMD8, PAM, SPA17, SUV39H1, RANGAP1, SMIM14, CKAP2, SECISBP2, TRMT5, SKA2, NR1H2, SFR1, SMC4, RNMT, DLG4, NEK2, DOCK1, UBE2G2, WWC1, BMERB1, GTPBP8, CELSR3, AHNAK, FOXD2, LSM4, CDK19, CLTB, TRIM6, HMGN2, ABCC3, TMEM106C, DIAPH3, SNX33, FAM89B, ZWILCH, TTF2, HAPLN3, HPS1, HS2ST1, MATN3, MRPS11, DEPDC1B, CENPU, NCEH1, HLA-E, SLC27A3, BTG1, SNRNP25, HTRA1, ABCA2, MARCHF4, C11orf96, CTHRC1, DPP7, MNT, NMT2, RSBN1, TMTC1, CHRNA9, GAA, CDC42EP3, RAB13, HNRNPL, GINS4, GTF2A2, SNRPF, CLCN6, POPDC3, LRRK2, MAP4K4, TMEM117, FAM20C, CCDC134, WLS, STMN1, MKI67
Column: 1471-2121-14-43-S1.xlsx-Supplemental_Table_1-Unnamed_2
Caption: and 3D spheroids for 4 days and whole transcriptome profiling performed using the Illumina HT**1**  Additional file 1: Table S1Gene expression microarray analysis of gene expression changes associated with transfer of fallopian tube secretory epithelial cells (FTSECs) from a 2D to a 3D microenvironment. The 100 most significantly changing genes in 3D cultured FTSECs compared to 2D cultured FTSECs. 53 genes were significantly upregulated, 47 genes were significantly downregulated  Click here for file

Paper: PMC3849984
